Paper: PMC9618568 (part 17 of 47)
Source: Rummagene, which extracts columns of genes from supplementary tables. Genes are given as human symbols even where the study used another organism, and not in the table's order.

Column: 41467_2022_34255_MOESM14_ESM.xlsx-IC-gene
Caption: Supplementary Data 11
Genes (161): CREB3, POU3F1, RXRB, SRY, SNAI2, GRHL1, RELB, ONECUT3, BACH2, TFAP4, RFX3, GSC, INSM1, FOXI1, FOXC1, FOXO4, ESRRA, TEAD3, BHLHE41, SPIB, FOSL1, ZSCAN4, FEV, FLI1, GRHL2, OLIG1, ZNF143, FOXO6, NR3C1, NRL, E2F6, CEBPG, ESRRB, OLIG3, MEF2A, NFE2L2, RUNX2, NFE2, NFKB1, CEBPA, TCF3, JUND, PLAG1, HSF4, TEAD2, TEAD1, AR, GSC2, FOXP3, SPI1, ETV2, MAFG, JUN, HOXB13, SOX15, YY1, ZNF263, ZNF282, JDP2, ASCL1, FOSL2, RELA, GATA2, PBX3, NR2F2, TFEB, NFIA, CTCF, FOXO3, REST, TFE3, FOXG1, TFAP2C, JUNB, HNF1B, HNF4G, ETS1, NR3C2, CTCFL, TFCP2, ATF4, STAT3, PITX3, BHLHE23, TP53, FOXD1, KLF4, NEUROD1, NFIX, PAX5, NR2C2, ETV6, SPIC, FOS, RFX4, MEIS2, FOXK2, NHLH1, MAFF, RFX2, THAP1, PAX9, BHLHE22, BATF3, FOXP1, STAT1, TEAD4, HNF4A, FOXL1, TWIST1, EBF1, FOXP2, FOXK1, HSF1, MZF1, MAFK, PAX1, GLIS3, ZBTB18, MAX, NFKB2, HNF1A, SCRT1, PROX1, E2F7, RXRG, FIGLA, TCF4, ZNF740, TFAP2A, PPARG, FOXD2, BCL6B, REL, PRDM1, HLF, ERF, FOXB1, ZNF354C, ATF7, FOXF2, BHLHE40, MEF2D, EHF, CREB3L1, ERG, NR2F1, MYCN, NFIC, OTX2, ZEB1, FOXC2, ELF1, RBPJ, OLIG2, FOXA1, RFX5, SRF, RORA, CREB1, ID4

Column: 41467_2022_34255_MOESM14_ESM.xlsx-ENDO-gene
Caption: Supplementary Data 11
Genes (295): TP53, SREBF1, PAX9, EHF, JUNB, NR4A2, GRHL1, TBX5, CREB1, ERF, TFDP1, DUX4, IRF3, HIF1A, BHLHE40, HEY1, THAP1, HOXD13, SOX4, LHX6, NFYB, ZNF354C, FIGLA, ZNF143, NRL, MYB, RAX, CENPB, POU3F1, MNT, TFAP4, HESX1, ASCL1, NKX6-1, NHLH1, E2F1, BCL6B, TFEB, TBR1, SP4, MEOX1, TBX15, PDX1, JUND, TFAP2C, PRDM1, ZIC4, POU4F1, SPDEF, TBX20, TBX1, ONECUT2, ELK3, LMX1B, FOXC1, ZBTB7A, GBX2, HSF1, CEBPB, CUX1, OLIG2, EVX1, CEBPA, VSX1, FOXC2, HOXC11, ETV5, HNF4G, ETV1, OTX2, ID4, TBX2, DLX6, UNCX, GSC, RORB, LBX1, MGA, PROP1, ETV3, TEAD4, MAFF, HOXC13, PPARG, RREB1, SOX9, OLIG1, SIX2, HOXA5, HSF2, FOSL2, ESRRB, EN2, CDX1, EMX1, RORA, POU5F1, BHLHE22, MYCN, LHX2, DUXA, NEUROD2, PAX4, FOXA1, BARX1, SIX1, RUNX1, POU5F1B, LBX2, SHOX, NRF1, TCF3, MYC, HOXA2, JDP2, ISX, BSX, TGIF1, SOX15, ZIC1, TEAD3, NKX2-3, RFX5, RAX2, ETS1, TP63, USF1, ATF4, TBX19, MAX, TEAD1, PAX3, KLF9, POU1F1, PAX7, INSM1, ETV6, MYF6, PAX1, MITF, ETV4, POU6F1, SCRT1, REST, PAX5, VAX2, NR1H4, ELF1, MAFK, RORC, GSC2, CEBPG, ESR1, SNAI2, GLIS3, NKX6-2, TBX21, HMBOX1, RHOXF1, FOXO3, PBX1, NKX2-8, NOTO, NR2F1, GCM1, POU3F2, SPIB, FEV, MXI1, POU2F2, TFEC, NR2F2, SREBF2, CTCF, TWIST1, TGIF2, EVX2, NR4A1, BHLHE23, PBX3, USF2, SOX13, POU6F2, YY2, GABPA, TEAD2, PLAG1, TFE3, MEOX2, CLOCK, NFIX, HOXB2, NFKB2, HNF1A, SRY, POU2F1, CEBPE, E2F4, ZEB1, ZBTB33, TFAP2B, PKNOX2, HOXD12, LHX9, CDX2, MNX1, KLF4, HNF1B, ZNF282, SMAD3, TP73, PRRX1, EBF1, HOXC12, PBX2, BACH2, POU3F4, ELK1, SPI1, RXRG, ESRRA, HNF4A, DMRT3, RELB, SRF, FOSL1, TBX4, VDR, NFKB1, ETV2, TBXT, RUNX2, MSC, PHOX2A, VSX2, ZIC3, ERG, ZSCAN4, E2F8, HOXA10, EN1, TFAP2A, HOXA13, MAFG, E2F7, EMX2, MSX2, VENTX, NEUROD1, RUNX3, POU3F3, PKNOX1, RARA, FLI1, STAT1, LMX1A, KLF14, NFE2L2, POU4F2, HEY2, FOXH1, HES7, FOS, GBX1, ZBTB18, NFYA, POU4F3, NFIA, HES5, GRHL2, TCF4, HOXB13, NFE2, VAX1, RXRB, MEIS2, HIC2, GCM2, NFIC, MSX1, ESX1, TFCP2, ELK4, EOMES, ESR2, GSX1, HOXC10, GSX2, ZNF24, PITX3, BHLHE41, ALX3, HOXB3, SCRT2, JUN

Column: 41467_2022_34255_MOESM14_ESM.xlsx-FIB-gene
Caption: Supplementary Data 11
Genes (225): E2F4, SPDEF, NR3C1, EGR3, MYBL2, ETV3, NFYA, KLF13, EGR4, HNF1B, E2F1, EGR1, KLF5, LMX1B, HIC2, PAX5, ELK3, RFX2, IRF3, FOSL2, GMEB2, FOXP1, HES7, TWIST1, E2F8, HOXD12, NR2C2, HOXC12, ELK4, PRDM1, TBR1, RFX4, ERG, BHLHE22, ETV4, ATF7, SCRT1, SCRT2, EGR2, TGIF1, MSX2, E2F7, CUX1, HOXB2, POU4F1, FLI1, SP3, HOXB13, NR3C2, TCF4, USF2, FOS, TFCP2, JUND, MEOX1, IRF7, TBX21, CREB3, SPIB, RELB, YY1, ELF1, INSM1, VAX1, NFATC3, CEBPG, SRF, NKX6-1, FOXC1, RFX3, TBX1, SP2, OLIG3, TBX15, EBF1, KLF16, MZF1, HSF4, GRHL2, YY2, DBP, PKNOX1, CEBPE, HOXA10, CTCFL, TBX5, ZBTB33, MEF2D, ELF5, XBP1, NFIX, CEBPA, LHX6, HSF1, FIGLA, GSC2, MEIS1, ETV1, HOXB3, PBX3, NFIL3, ETV2, TGIF2, POU4F3, NFE2L2, IRF1, TCF7L1, TP53, ZNF282, EMX1, NFIC, SREBF1, ZBTB18, BSX, SP4, PAX1, CDX1, MSX1, NFATC2, BARHL2, GLIS1, EMX2, EVX1, ZNF384, GLI2, ETS1, STAT1, TFEC, CREB1, TP63, ZEB1, GABPA, GLIS2, FOXP2, THAP1, TBX4, RFX5, TCF3, EOMES, MEF2A, HOXD13, NFIA, TP73, VSX1, PAX9, ELF3, BHLHE23, GRHL1, NFYB, HINFP, TFDP1, JDP2, MEF2B, GSC, MEOX2, HOXA2, HOXD11, RARA, ZBTB7A, ZBTB7B, SP8, PLAG1, SP1, HSF2, POU6F1, HOXC13, CENPB, EHF, ZNF263, IRF8, IRF4, PKNOX2, MYBL1, MNX1, IRF5, EVX2, GATA3, PITX3, CTCF, KLF14, GATA2, MYF6, JUNB, USF1, AR, BACH2, NRF1, TEF, RORC, TBX2, ZNF740, MEF2C, ERF, E2F6, HOXC11, SMAD3, TFAP4, NOTO, CEBPB, HOXA13, FEV, E2F3, SPI1, HNF1A, ESR1, ETV5, DUXA, ZBTB7C, STAT3, SNAI2, IRF2, TBX20, FOSL1, CUX2, NFKB1, RREB1, ID4, BATF3, CEBPD, ELK1, NFE2, MGA, HLF, VSX2, BHLHE40

Column: 41467_2022_34255_MOESM14_ESM.xlsx-LEUK-gene
Caption: Supplementary Data 11
Genes (355): LEF1, CREB3, FOXA1, EHF, HNF1A, BHLHE23, ZBTB18, FOS, TFAP2C, SREBF1, TBXT, FOXI1, MLXIPL, KLF4, NR2F1, NFYA, CDX1, RFX4, SPIC, GABPA, MEIS3, ELF4, TEAD4, MNT, ETV3, HOXA10, DUX4, DLX6, RUNX2, POU2F1, VAX1, RXRB, ALX3, SNAI2, YY2, ZBTB33, TFEB, HES7, POU5F1B, TWIST1, SOX21, TFE3, ASCL1, TBR1, TBX21, FOXP3, NFKB1, EMX1, HLF, PLAG1, MAFF, ESX1, FOXO3, CREB1, JUNB, BHLHE40, HES5, RXRG, NRF1, TCF7L1, LMX1B, POU3F4, ZEB1, ZBTB7A, NR4A2, TP73, DBP, ZNF354C, HINFP, EBF1, TEAD2, RFX3, MEF2A, POU3F1, CEBPG, PBX2, RELB, IRF4, ERF, PAX9, NHLH1, RORA, ZSCAN4, PRDM1, PRRX1, NEUROD2, ETS1, CEBPA, RORB, ESRRB, POU5F1, HOXC11, ZIC3, TGIF2, FOXP1, SP4, ERG, RARA, FOXK2, NFKB2, TFAP2A, E2F1, GMEB2, GLIS3, RELA, SOX4, MEOX2, NEUROG2, SPIB, FOXL1, GATA2, PITX3, RAX, RFX5, SPI1, THAP1, RHOXF1, FOXK1, HOXC10, REL, ETV6, NFIX, NFATC2, ZNF282, FOXC2, TFCP2, GATA5, SRY, EN1, MEOX1, NFIC, TP53, MYF6, LHX2, GBX2, ELK4, TGIF1, NKX6-2, HOXC13, GBX1, TCF4, GSC2, TBX2, HEY1, ISX, FOXO6, ZNF740, PKNOX1, GLI2, POU4F1, MGA, FOXF2, SCRT1, GCM1, GLIS2, JUND, TP63, STAT3, ELF5, EMX2, PKNOX2, MNX1, HSF4, TFEC, MIXL1, HOXC12, NRL, LMX1A, NR4A1, CUX1, HESX1, SMAD3, KLF9, GATA3, ZBED1, POU2F2, POU1F1, GSX1, HNF4A, NR3C1, NR2C2, SOX13, TBX1, FOXB1, TCF7L2, CDX2, GSC, JUN, MAFG, CEBPD, HIF1A, MSC, ZNF410, PHOX2A, RBPJ, FOSL1, ONECUT1, OTX2, HOXA5, NOTO, YY1, ELK1, GATA6, RREB1, POU6F1, VAX2, EOMES, FIGLA, POU3F3, GSX2, PAX1, DUXA, BATF3, TBX4, HOXB2, SCRT2, FOXG1, HSF2, ELF3, HOXA2, SREBF2, VSX2, SOX9, VDR, CREB3L1, SOX10, EVX1, PAX5, MTF1, RFX2, MYBL1, HNF1B, REST, SOX8, GRHL2, HNF4G, ESRRA, SHOX, GCM2, NFIA, HOXD13, EVX2, POU3F2, ZIC4, INSM1, FEV, POU4F3, LHX6, SOX15, PBX3, MEIS2, RORC, HOXA13, UNCX, NR2F2, TBX5, ESR1, ELK3, EN2, ETV4, BARHL2, MAX, BHLHE41, HOXB3, POU6F2, LHX9, SP1, FOXO4, ID4, AR, TEAD1, ONECUT2, SIX1, ETV2, HOXB13, ZNF143, SRF, ETV1, IRF8, NR1H4, ISL2, SIX2, LBX2, BACH2, FOXD1, RAX2, FOXD2, NEUROD1, ZNF384, NFE2, CEBPE, TFAP2B, MEIS1, VENTX, TBX19, NKX6-1, HOXD12, MYB, PPARG, LBX1, NFATC3, MLX, IRF5, FOXP2, ELF1, USF2, PAX3, ZIC1, PBX1, TBX20, MAFK, NR3C2, PDX1, E2F6, ESR2, ZNF24, SPDEF, MITF, E2F8, STAT1, NFYB, FOXH1, TEAD3, TEF, JDP2, CLOCK, HOXD11, POU4F2, NKX2-8, HIC2, VSX1, TCF3, FLI1, BCL6B, TFAP4, TBX15, ONECUT3, OLIG2, GRHL1, CUX2, CTCF, PAX4, KLF14, CEBPB, FOXC1, ETV5, NFE2L2, FOSL2, HSF1, PAX7, BARX1, BHLHE22, IRF1, NKX2-3, PROP1

Column: 41467_2022_34255_MOESM7_ESM.xlsx-PT1-gene
Caption: based on unsupervised clustering and gene activities of lineage markers (Fig. 2b–d, Supplementary Data **4**)  Supplementary Data 4
Genes (1532): WDR81, EHMT1, MACROD1, SLC16A5, ALDH4A1, ADSS1, ATP6V0D1, CLDN3, SLC37A4, SLC22A5, SEZ6, SYN3, SLC16A13, CSNK1D, ARL2BP, AKAP19, OSBPL3, CHRD, NCOR2, GSTP1, BICDL1, AJAP1, ZNF697, CNTN4, SIM2, GNB2, ECHDC3, GATD1, GDF7, RAB1B, CDR2, PDZD2, GALNT14, PDZK1, SERPINA3, LASP1, SIM1, KDM7A, ITGB6, TNS3, LPAR5, KIFC3, FIBP, PARP10, ATP1A1, BNC2, TRIB2, NEDD9, DDIT4, MT2A, SIGIRR, MME, DOCK8, SLC51B, STXBP6, PALM3, ZC3H12A, RXRA, SNAPC2, TGFB1I1, BICC1, FREM2, TMT1B, GNPDA1, AMN, MT1F, PLXNA4, ZNF689, TMEM200A, KCNIP3, HES7, ST3GAL1, SPG7, ZYG11A, SLC7A9, KHK, ALDH1B1, DPYS, SCAMP4, TRPV4, GLI3, CTIF, MYBBP1A, NAPA, GNG12, ZFAND3, BSCL2, RASSF10, ARHGAP42, CUX1, GPRC5C, DNAJC22, PODXL, NET1, ERBB3, CMIP, RIPK4, RAB39A, NRP1, GALM, HDAC7, EGFLAM, AKAP1, RASD1, ATP7B, MAP3K13, FGFR2, SLC23A1, GPT2, SLC25A47, AGAP3, GCHFR, RHPN2, PTPRJ, ASB4, FAM124A, PDLIM7, TRABD2B, HPN, SPTBN1, CTSL, NOS1AP, USP36, CES3, SDHB, CCDC93, PRR5, DRAP1, AMBP, RFWD3, LMX1B, RABIF, PDE8A, CMBL, REXO1, MAN1C1, FRMD4B, SEMA6C, PEPD, NR1H2, BAIAP2, SLC13A2, AHCY, TSKU, SLC26A6, INAVA, FSTL3, GAS2L1, TRIM38, HS3ST3B1, SLIT2, INPP5A, A4GALT, IRS2, IRX5, EPHX1, SUSD2, ATP8B1, MAFB, RELL1, GPRIN2, DACT2, SLC60A1, MGAT3, FMN1, TSPAN1, FGD2, DDC, GSPT1, RERG, ANXA11, KSR1, PDE10A, GMDS, SOX9, NAIF1, NINL, TRIM46, MAD1L1, ADCY9, CDK19, ZPLD1, IL7, UNC13C, ALDH3B1, GCGR, PARD3, PROSER2, UGT1A7, AAK1, EGR1, NOX4, RUNDC3B, CDH23, SLC30A4, QPRT, MTMR12, RAB34, FARP1, GMNC, ATP13A1, HMCN2, ARHGEF7, TIGD3, GALNT2, IGFBP7, CD99, UNK, HNF1B, TMT1A, RERE, PCK1, STBD1, SLC22A8, SNX30, CGNL1, ATP1B3, LRMDA, COPZ2, FGFR3, CLK3, CLCNKB, EFR3B, TMEM82, HOXD8, GSTA2, SLC23A3, SLC2A1, AHNAK, PDZK1IP1, HECTD2, DAB2IP, IQGAP2, SLC67A1, TLN2, DAB2, THNSL2, EMD, PRKN, TMBIM1, PPARGC1B, UCK2, SLC25A6, TRPA1, TBC1D10A, NR4A2, RCAN1, SLC2A9, SYNGAP1, ATG10, PROZ, SLC39A13, DUSP1, FGFR4, SLC41A1, PRUNE2, NAT8, KLF4, ZC3H12D, PPARGC1A, ALDOB, MSI2, LDB1, PTH2R, CRLS1, ACVR1, NKAIN4, INO80D, MOCS1, LETM2, DMTF1, PIK3AP1, TNFRSF21, PPTC7, SLC12A7, SLC22A13, TTBK1, SDK1, BKGD, EIF4G1, PDP2, PIBF1, SLC22A7, SQSTM1, MIDEAS, CTSD, TTYH3, LNX1, RTKN2, CTSB, SLC66A2, TNIP2, ITCH, MAL, DNAJB5, JAGN1, PTGER3, MIEF2, LRRC37A3, TGFBI, SLC43A2, SCYL1, PAPLN, CRYL1, ATP2B4, SLC9A5, PCDH9, PIM3, SACK1G, PHGDH, CYP27C1, KCNK1, PKP2, HOXB2, PWWP2B, SORCS1, LAPTM4B, MED25, SNN, AKR1A1, URGCP-MRPS24, ELFN2, DGKE, CRIM1, IL23R, C2orf72, AOX1, BCL7B, IDH2, DAPK3, PGPEP1, TRIM15, ZNF775, KCNJ3, CYP27B1, FAM151A, SMC5, FCHSD2, ABLIM3, MB21D2, NT5DC3, C2CD4D, MAST4, HSPB1, DIO1, DSTN, FADS2, SCARB2, EIF6, TNIK, MSRB1, CD24, KCNK17, SEMA5A, PKM, ZMIZ1, DBH, GGH, FGFR1, PXYLP1, ULK1, ID2, NRARP, PRR36, OCLN, SSX2IP, TRABD, PRNP, GPER1, RRAS, ARHGAP8, IL17RB, TRIOBP, TXNDC8, ARSA, GSDMD, KIAA1671, ZNF682, RAB15, NFKBIA, PLLP, PDK1, UGT3A1, ACBD4, MYH9, RNF40, FBXO24, ILF3, ARL3, CIDEB, ZFP36L1, HADH, NADK, HOXB3, MTMR11, SLC45A4, AHCYL1, MECOM, XPR1, SNX29, PKDCC, DSCAML1, SEC61B, CHST3, ACO2, INIP, PGAP6, ZZEF1, BACH1, IFFO2, DAG1, PECR, MXI1, MARK2, P4HA2, ACO1, ACADVL, IWS1, LBP, CDK18, SLC7A8, RARA, PTPRM, ABCA2, OSBPL10, MYOM3, IGFBP4, GRINA, VPS13D, SMPDL3A, TOR2A, TP53I3, CCDC12, RETREG1, ITGB2, CTNS, IKZF4, TLE2, DST, CRADD, PLEKHF2, UNC5CL, RUSF1, NFIX, PDE3A, ADI1, ADAMTS9, POLR2C, ERLN, EPHA7, PARP4, INTS13, CXCL14, STK11, PIEZO1, F12, GNAI2, DLC1, SOX12, GALNT9, SLC39A5, HSPA12A, AGT, MED18, GRID1, PLA2G15, ARHGEF19, DEPDC7, CRTC1, TMEM37, MST1, LIMK2, SULF2, ARHGEF10, AQP7, PLEC, TUBA4B, MEIS1, RNF216, DBN1, METRNL, ARHGAP4, TMEM120A, GPT, RAB40C, TFRC, TMC1, DDO, GPS1, MYO15B, VPS37B, UGT1A9, GLI4, ASS1, VPS18, NR4A1, ACOX2, NFASC, TLNRD1, OGDH, SLC28A1, BACE2, NOTCH4, LHFPL3, OTUB1, PCCA, SLC7A7, CDK16, SLC27A2, KIAA1549, NIT1, CYP4A11, GABRG3, MAML2, CLPTM1L, PDGFA, SLC25A48, SH2D3A, CRYM, TBC1D9, OSBPL6, CHRNA4, DEFB1, TPCN1, MGRN1, PLAGL2, IARS1, CLN8, ARHGAP27, FADS3, IQSEC1, ANXA6, ARHGAP28, QTGAL, FAHD1, RAPGEF3, SLC34A1, UCKL1, DUS3L, RPL3, ABCC6, PDK2, ECHDC1, PIK3CD, WDR18, PCK2, FLVCR2, HUNK, HES1, SIPA1L3, MAPKAPK2, PCDH15, MTHFR, PNRC1, KCNMB4, GIPC2, CHST13, FBXO21, OPTN, FRMD1, PLA2G6, C11orf86, FKBP5, RBM47, SLC47A2, ACTB, SRPK1, DLGAP2, LRRN4, FOXP4, B4GALT5, TXNL4B, SLC8B1, CSDC2, TOP1MT, SLC22A2, KLF15, NHLRC4, AGPAT3, PAX8, ABO, SLC16A7, SUSD6, PTPN14, HSPA2, SETD7, ACLY, CLDN4, NAT9, PLEKHA6, DZIP1, EPS15L1, ESRP1, PLA2G4F, BICD2, TMEM106B, C13orf42, FBLN5, GTF2F1, ARFRP1, DNAJC18, ALKAL2, MATN1, GCH1, SLC16A12, KCNJ1, SCTR, GNGT2, SARDH, ARRDC4, HOXD3, PIM1, SNX18, CD59, DEPTOR, LRRFIP1, AGRN, TEX44, MGST1, ATP1B1, SREBF1, BRD3, TBC1D24, PRSS23, SEMA3F, CUTA, RNF150, DNASE1, GATM, SESN2, EVA1A, NUDT2, ERGIC1, RNF10, ACTN4, ZNF521, GLB1L2, TEF, HPGD, PALM, HM13, PLA2G12B, PPM1B, TDP2, SLC43A1, TK2, SREBF2, BHMT, CCNE1, CLYBL, CAT, SNAP29, PRKD1, NDRG1, FAM222A, BCR, LEFTY1, PPARG, JUN, WWOX, AKAP13, NFIC, ZNF558, AIF1L, PROM2, AGAP1, ATG2A, TLCD1, DNMT3B, SDC1, TRIM26, TINAG, SETBP1, ARHGEF10L, MYO7A, SYT7, SCNN1A, ASB6, DHRSX, ZNF395, NRSN2, GPR137B, MAP3K14, ZNRF2, ABCC4, ESPN, SMAD3, SPHK2, ALDH7A1, SAMD5, ADAP1, CDK10, GDNF, GGACT, SEMA3D, MRPL43, TJP2, GLIS1, SLC19A1, FAM20C, TLE1, KCNC3, RHBDF2, TSPAN9, SLC5A10, PDXK, MTFMT, FAM135B, GUCD1, MSH3, CA4, LBR, CDKL1, ANPEP, PCTP, CLDN24, KBTBD11, NOL3, RIDA, NR4A3, AKT2, GNG7, CCNG1, ACTG1, ENPEP, KCNC4, SLC27A1, HS1BP3, MAT2A, LRRC75B, UQCRHL, FYN, YPEL2, BSND, MAPT, XYLB, RUNX1, TMEM106A, DEDD, HSPG2, PAH, CD81, PRODH2, SAT2, NHERF1, NID1, EMX1, MARVELD3, PDIA5, HNF4A, NNT, SPATA13, FUOM, ATN1, CYP17A1, CKB, RND3, PC, CLDN10, SQOR, POR, CYCS, RABEP2, ATXN7L1, MYL6B, RNLS, TM7SF3, NFATC3, SLC44A4, FOS, TANGO2, VAPA, SGK3, SEC14L1, GDF15, RBP5, ABHD14A-ACY1, MED15, LLGL2, EPB41L3, IQCE, SH3D19, S100A6, PRLR, WDR1, ARHGAP10, CYP4F3, CARD10, MGLL, NEDD4L, ACSS1, DRC11, PACSIN2, CAPN15, EXOC3L4, MARCKS, TRAPPC9, TAF8, SLC6A19, GPC6, S100A11, FOXC1, GGA1, CYFIP2, DUSP8, SP1, CAMK1, PANK1, VDR, RUVBL1, AFMID, SLC4A4, CYB5A, BAX, MT1G, C2orf42, IRF5, ADD1, PHC2, C1orf167, TANC1, MAF, SFXN2, PGAP3, PRKAG2, ALDOA, PHYHIPL, TFAP2B, EHHADH, SLC25A39, TTC7A, EHBP1L1, ARNT2, KLHL26, CD63, CHMP2A, SPX, C8orf82, TMPRSS4, EPS8L2, SH3BP2, ACSF2, PDE7A, SCN9A, MFSD12, IFIT3, GNAS, LHX4, SLC6A13, ODAD3, BCAR1, EMP3, SMARCD3, CTDSPL, CFAP90, CRIP2, SLC2A4, SLC35D4, LCN12, RREB1, FKBP4, BCL2, BLCAP, RIPOR3, ARHGEF28, PPP1R14C, SSH2, PARM1, SCUBE1, PPP2CB, KLF11, COL16A1, SLCO2B1, LSM3, RTKN, HMOX1, TRPM3, EPAS1, MTSS1, RARG, RASGRF1, ITPKB, SZT2, SLC29A2, TEX13C, LACTB2, CTSH, ZNRF3, PDPR, APOLD1, MPC1, IBA57, PLD1, HIVEP3, ZNF438, PLXNB2, MXD4, DGKZ, CMTM8, USP24, SH3BP4, CTTNBP2, EDN1, TUB, PLEKHG6, SAXO4, MARK4, TRIB1, GCAT, GGT1, PPFIA3, HAAO, GTF2IRD1, MNMIP1, JUP, ZNF557, SLC30A2, MAST3, FUT6, LURAP1L, AGXT2, FXYD6-FXYD2, BNIP3L, VWA1, RTN4, SSR1, CCDC9, RDH5, ARHGAP31, PRKCZ, FAM167A, FAAH, ZNF366, HK1, SLC35F6, TSC2, NFKB2, TENT5C, FLNB, TMEM171, ATP2B2, SACK1D, ACKR3, GSR, EML1, TCF7L1, GNRH2, NDST1, MYRF, ETNK2, TMEM213, SH2D6, IL22RA1, NFKBIE, SLC22A23, TRIM2, CYSTM1, COX20, RAD17, PGAP4, USH1C, TMEM259, PHOX2A, DDR1, ENPP6, CD37, COQ8A, NUDT4, REC8, TRPC7, EPHA2, HSP90AB1, HOMER1, PYGB, ESAM, LMNA, FADD, MEX3A, SAMD4A, BARD1, DAZAP1, MAFG, CPEB3, MAP3K8, ITPR1, HSPB7, KIAA0825, ARHGAP32, SIPA1L2, RGS12, TMEM63A, IFT81, MYO1E, SLC1A1, NUAK2, ABHD17C, SOAT2, FBP1, HNF4G, IGSF11, SLC17A1, KCNJ15, CTBP2, MCFD2, LRATD1, ADRA1B, SMIM24, NPLOC4, HAO2, ZMYND8, SORD, SOBP, PSAP, PLEKHG3, SLC1A5, CFDP1, ZC3H12C, EXTL1, PDLIM4, MRTFA, C19orf12, TRIM31, CNTD1, IGF1R, EYA2, AK4, ZFPM1, PPM1J, SLC22A6, MYCN, CATSPERG, WDR45, LMTK3, SAPCD2, MPV17L2, SLC47A1, HNF1A, TXNIP, C9orf57, ODF1, SLC6A6, HOXD9, PBX3, ANP32B, NAA38, METTL1, ERRFI1, RPEL1, TGIF1, UGT8, DVL1, SLC25A10, ZNF710, YWHAH, GUK1, FLRT3, ARMC1, TMEM176A, IST1, ZNF575, MOGAT1, PITRM1, MAP3K6, MRGPRF, SNX5, CDH2, EPHB3, ZNF488, RAB11FIP3, S100A10, SCAMP2, SLC39A4, AKR1C3, GCNT4, TMCO4, EIF1, SULT1E1, PNKD, HOXB8, FTCD, GCLC, AHDC1, TOMM20L, AMFR, MAP1A, CYP51A1, EFNA5, IP6K2, ARHGEF16, CLMN, GSE1, KCNK5, RIN2, ACADL, ID1, GADD45G, STK11IP, GSS, CYTH4, UPP2, PDE11A, TRIM29, MEI4, ZNF608, TBC1D14, KRT17, ANKRD46, ENTPD5, BAHCC1, TMPRSS2, THY1, CFAP97, PARD6B, HSD17B14, CSRNP1, LDLR, SLC6A12, CXADR, RNF186, TRAPPC3, OTOGL, SLC16A10, TPCN2, SEPTIN9, DDX56, CHD3, CTPS1, SLC25A42, CIC, PPP1R16B, KRT8, DHRS3, PCBD1, DRC4, DOCK6, INSC, GRID2IP, PHETA1, PTPRD, STX10, AOPEP, SPNS2, SIL1, CIBAR1, CEACAM1, CACNA1D, DIP2C, DNAJC11, GPR137, SOX13, GALNT18, TRIM71, ELAPOR1, ITGB4, ZEB2, TP53I13, TBC1D22A, TBX2, RAB20, SKI, BBC3, FRMD4A, DTX4, NEBL, SLC12A9, RNF24, INAFM1, CABLES1, KIAA1755, LRP5, NNMT, CMTM4, KCTD1, KLF13, SLC1A7, AZGP1, TRIM65, MTHFD1L, TMSB10, PLXNA2, TRPS1, FAM13A, MAFF, SLC13A1, PRICKLE1, SPNS3, SPC24, IHH, SMTN, PALM2AKAP2, MAFK, RECQL5, DPEP1, ANKRD9, EEF1AKMT3, WNK4, PDE4D, HOOK2, SHISA3, CNKSR3, AK3, FBP2, CROCC, PRR15, TNS1, RAP1GAP, NAP1L1, UGT2B7, TLE3, FAM53B, ESR1, NT5E, PHYHIP, IP6K3, DIAPH1, SH3RF3, WAPL, REEP3, DOK4, KLF5, POU3F3, TNFRSF12A, COG8, ACOT6, SLC5A12, NIT2, UXS1, ACSS3, BDH2, ACOT11, EHD1, TMEM102, PACC1, TMEM131L, TCOF1, DMGDH, TMEM174, FRMD3, TGFBR3, SLC22A11, GAMT, EPB41L1, BHLHE40, POLR1A, ENTPD2, SOCS3, SH3GLB2, PTH1R, CCDC88C, SH3BGRL2, PPP1CB, THRA, SHANK2, PRSS36, PITPNM2, PEMT, UPB1, CAST, PPP1R26, CAPN3, SGSM2, KLF7, STC2, RAB3A, ST7, RRAGD, SERPINF2, L3MBTL4, RPN1, CLU, SUCLG1, SHANK3, ST3GAL4, IER3, SOD3, TBC1D4, MYCBP2, SCRN2, CYP8B1, NRXN2, APOE, CD9, VCL, FOXJ2, COL18A1, BAG3, PRUNE1, SHMT1, MPST, GLYATL1, BTBD16, FAM161A, FZD5, P2RY6, SYTL3, FAH, ZNF467, TUBGCP3, EMILIN1, RTN4RL1, MYO10, RPH3AL, MIOX, CHRM1, LRP2, PATZ1, PSMG4, KCNQ1, TET3, COL27A1, TMIGD1, MOV10L1, QDPR, SAMD11, HEXIM2, POU6F1, ICA1, TMCC2, PCSK5, CD34, BTG2, AGPAT2, KANK1, PPIL2, C16orf96, GRHL2, DHCR24, MAP2K3, CCNL1, SLC39A14, C2, PSAT1, NEK6, AQP3, CIITA, GPD1, FCAMR, PPP3CA, PXN, KIAA0232, TMEM132E, SLC51A, RALGPS1, GP5, STIP1, PLEKHO2, EPB41L4A, UCN3, SSBP4, CLIC1, FOSL2, OCIAD2, GADD45B, GHRHR, S100A2, MTURN, EVC, CDH6, TMEM94, ZBTB16, NUP93, PDE5A, PLIN2, RSPH1, TCEA3, DERL3, H3-3B, PRKCE, LANCL2, ZFAT, SLC17A5, DLEC1, CNOT12, CYP24A1, TSPAN18, PTTG1IP, CAPN2, ERBB4, PCDH1, ANKRD55, MUC1, MICAL3, C4orf51, SLC3A2, ZNF770, TFEB, PHAF1, HSF1, NHS, TNNI1, NLRP6, MAPKAPK3, TNIP1, ATF3, TMEM72, ARHGEF2, PNPLA3, MTSS2, SLC16A1, RORA, GTPBP1, SUSD3, TPRKB, MYO1F, FLNA, NECAB2, SSH1, TSSC4, NSUN7, ALDH3A2, EPOR, CES2, PRSS8, DLGAP4, SLC9A3, PDLIM2, SSTR2, BCL9, BUB1B-PAK6, RBM38, SGPP2, SLC38A10, DLGAP1, RAB11FIP5, CELSR1, FRAT2, CDK6, PLAAT4, TSEN54, ECE1, AQP11, MYLK, AFF1, JDP2, INKA2, BIN1, SLC12A6, MLXIPL, MEF2D, GRB10, MYO1C, PPARA, PTGR1, RSAD1, EFNA1, FBXL22, STARD10, CYS1, INF2, SLC26A9, AKR7A3, WAS, DPYSL2, DNAJB12, PBX1, ADAMTS15, PRDM16, CERS2, TTC7B, TMEM51, CHMP1A, CDHR3, FBRSL1, EPHB4, MYL3, RIPOR1, CAMK2G, C9orf50, HPD, BCAT2, PDE9A, ITGA3, TENT5B, SH3TC1, NIBAN2, CAMTA1, GTF3C1, CXXC5, CSNK1A1, TMEM161A, TTC38, ESRRG, NHSL3, HOXA3, B4GALT1, CEBPA, SLC20A1, PPP1R9B, HDHD3, ACTN1, POU2AF3, SH3BP5, TCN2, NXNL2, TP53INP2, PFKFB3, UBR4, NFATC4, SSBP3, KDM2B, FIGN, CARMIL3, ABRACL, ZIM2, DENND1C, ZBTB25, SHARPIN, RAI14, CASZ1, ZDHHC1, RGL1, IQSEC3, RASSF4, IL6R, ZNF446, ABCA1, BOK, SIRT4, SLC16A9, KCNH6, FAM131C, TEAD1, TENM2, LPP, FGF9, MROH1, ABCB8, RAI1, GRHPR, PANK4, HPCAL1, SLC13A3

Column: 41467_2022_34255_MOESM7_ESM.xlsx-PT2-gene
Caption: based on unsupervised clustering and gene activities of lineage markers (Fig. 2b–d, Supplementary Data **4**)  Supplementary Data 4
Genes (1278): ECHDC3, C4orf51, TMEM213, MGLL, TUB, SPRY4, SCAMP2, CTSL, HSP90AB1, ST7, GCGR, MZB1, TOMM20L, KIAA1755, TLNRD1, NCOA4, TMEM51, DEFB1, LIMK2, PDGFA, TK2, OSBPL6, SMARCD3, TGIF1, MMADHC, SCRN2, AK4, LHFPL3, NT5DC3, PRKN, SLC7A9, TJP2, SEMA6A, GMPR, RTN4RL1, FGFR4, CARHSP1, RAB15, INF2, SH3BP2, TUBA4B, BAG2, UNC13C, ETS1, ABCC6, SREBF2, PPM1H, MSRB1, PANK1, CNTD1, CPEB3, GTSE1, NRSN2, ARHGAP28, BRD9, SPCS3, PLD1, KCNIP3, CNKSR3, OCIAD2, TMEM240, NFIB, GRHPR, NPLOC4, ACVR1B, MPST, PAPLN, HOXD3, LSM3, FOXJ1, LRFN4, MTURN, SLC37A4, PTGR1, PXYLP1, IFT88, TMSB10, NLRP6, EHD1, ERRFI1, SZT2, GLYATL1, AZGP1, SNX5, TMEM143, KHDRBS2, NFATC4, FUT6, TOLLIP, IP6K2, TRIM15, DOK4, PRSS23, OPCML, SERPINF2, EPB41L1, KCNJ3, DAZAP1, FIBP, PITPNM2, TFEB, TMEM120A, ZSCAN31, KLF6, ATP7B, TRAPPC9, PDZK1IP1, CLU, SVIL, UNC5CL, CHST13, RUSF1, PAX8, XYLB, PARP10, EPB41L3, TBC1D14, HOXB2, SNN, SSR1, TSPAN18, SLC6A19, PIBF1, LTBR, NHERF1, ZC3H12D, RASD1, ASAP3, CYB5A, BACE2, NUDT8, C2CD4D, ZNF516, AKR1A1, RXRA, NXNL2, PC, RASGEF1C, ACBD4, HMCN2, ZNRF3, EIF4G1, SH3RF3, KCTD1, TTC7A, EMP3, CDR2, PDE11A, TCF7L1, SF3B2, ABCC3, PPP1R3G, AGXT2, HDAC7, PTH2R, L3MBTL4, GCAT, ZNRF2, IL17RD, GADD45B, BTBD16, GALNT18, ELAPOR1, HSPA12A, ATP8B3, MBNL2, RAB11FIP5, SLC41A1, SLC13A3, TP53I13, TRAF3IP2, OVOL1, PKHD1, ESPN, ATG10, NT5E, AMBP, RIPK4, RABIF, SLC22A11, ZBTB42, KCNS3, RBP5, NCOR2, TGFBR3, CDHR3, ERLN, FLOT2, GADD45G, MAEA, TBC1D22A, LRP1, CRTC1, LAMC3, SSBP3, DNAJB12, RREB1, PANK4, ATP6V0D1, PLA2G15, TREH, CRIP2, KRT8, CYP51A1, RAB28, BOK, NR2F1, CCDC88C, DLEC1, DLGAP1, ADORA2A, MRPL43, DTX4, STX1B, PDLIM2, PLPP5, PHF13, IGF1R, AFMID, PALM3, PRR5, MAL, SP1, CAMSAP3, GGT1, ETNK2, TMBIM1, FADD, SLC26A9, SACK1G, HILPDA, C9orf50, DIP2C, MARVELD3, ASAP2, BIN1, GPR137B, SLC13A2, FBXL22, SLC2A9, ANPEP, TMEM250, PCK1, TRPA1, MTSS1, TMEM200A, DIO1, WDR18, CRYL1, SLC5A10, CIBAR1, ARL2BP, PLEKHM2, MAPT, TMCC2, NECTIN1, EPHB3, ERGIC1, KIF16B, CEBPA, RASGEF1B, PNPLA3, BARX2, SPHK2, CLIC1, GPS1, PPP1R26, USP8, TXNL4B, MED15, TEF, RUNDC3B, LRBA, ITIH5, NSD1, ATP6V0E2, TCP11L1, WDFY3, CSDC2, BNIP3L, C1orf167, HIVEP3, UCN3, APOE, F12, PLAAT4, SUSD3, VANGL1, CXCL14, MEX3A, PRSS8, RHOQ, MBNL1, ZC3H3, SNX17, EGFR, ENTPD2, DOCK8, TRPM3, CTSB, MYO10, MCTP2, AGXT, MAN2A2, PAOX, ACSL1, SEMA5A, ACY3, TSPAN9, STC2, ESR1, KIAA1671, RIPOR3, KCTD8, SH3BP4, SIGIRR, MGRN1, PGAP4, NEU4, TMEM106B, CDK10, MYLK, RAB20, FBP2, SOD1, VPS13D, TTBK1, GTPBP1, SPAG5, ZNF696, S100A10, NFIX, ST3GAL4, NINL, LMTK1, FAM53B, CNPPD1, EPHA7, TGFBI, ANGPTL4, AQP7, RNF186, GUCD1, INHBE, IRF7, KCNC3, DMGDH, SLC39A4, CST3, SLC6A6, PTPA, PLPP4, SLC6A13, HAAO, MAMSTR, CDKN1B, USP24, RAPGEF3, BAHCC1, APP, RARA, PHOX2A, PNPLA1, SIPA1L3, PRKCZ, PPARGC1A, DFFB, KLHL31, ARFRP1, SLC6A12, CES3, MFSD12, CCS, PRNP, NIPSNAP1, UXS1, SLC43A1, RNF216, NHLRC4, RSAD1, PRAG1, KCNH6, ZNF362, COL16A1, AIF1L, P4HA2, PPARGC1B, EXOC3L4, TSKU, NFIC, DIXDC1, PDE8A, CYTH1, EPS8L2, D2HGDH, HOXB8, APOLD1, SLC67A1, OGDHL, RBP4, SUFU, A4GALT, CYP17A1, RECQL5, HEXB, TLE3, SLCO2B1, TRIM26, ATP1B1, SATB2, SORD, DLST, SLC23A1, MAT2A, QDPR, PCDH1, WDR45, ACKR3, ECHS1, ARHGEF7, SAFB2, DUSP8, IMPA2, SLC22A7, CTIF, TBX2, C16orf96, QPRT, LYPD8, HIP1, CLDN4, SH3BP5, FASN, ITGB2, ATP13A1, PDK4, SSBP4, HNF1B, LARP4B, TEX44, GAS1, PPP1R14C, FADS3, NFKBIA, STAT5A, PPIL2, IQCE, FNDC3B, ZNF775, PRDM16, TPRKB, AGPAT3, UQCRHL, PRUNE2, SLC16A11, RGS14, SLC25A42, WNK4, USH1C, CMTM4, NFASC, FGF9, CD59, RIN2, SH3BGRL2, GALNT9, ABCC4, RRAGD, ACO2, SPG7, TMPRSS2, PGM1, CX3CL1, FUOM, SHMT1, DUSP1, SLC27A2, FTO, AGAP3, REC8, JCAD, PTGER3, TMEM174, HNF1A, EMX1, IL11RA, ACOT7, PGPEP1, SLC22A6, TINAG, LRRN4, GMDS, EVC, CGNL1, TRIM38, PGAP3, METRNL, NRP1, NEIL1, MORN1, LIPG, TMIGD1, FGFR3, EPB41L4A, PARM1, HOXD9, SLC13A1, CARD10, PDZK1, ANTXR2, SLC17A1, CDK19, LAG3, STK11, FOXP2, PNRC1, ADSS1, CAMK1, PTPRJ, CTSH, SLC43A2, GPX1, ZFAT, MUC1, SIK3, MAML2, GIPC2, LIPA, WFDC1, NRARP, SLC12A7, BAX, PPARG, ARHGEF10L, SLC16A9, ZFTA, RAP1GAP, FAT1, WWTR1, GSS, MOV10L1, DOK7, SOAT2, AOX1, DSCAML1, PWWP2B, GATD1, DEPTOR, SNAPC2, TNIK, CHD3, ZBTB46, CHST3, SPTBN1, NUP93, ID1, OSBPL3, MICAL3, HOXB3, INO80D, EPS15L1, KCNK5, WAPL, AGT, CHRD, ZFPM1, CISH, DOCK6, FAAP20, ALDOB, TP53I3, TMEM217, GDF15, PCCA, FCHSD2, ITGA3, TRABD2B, PSMG4, TTYH3, FIGN, GLYCTK, GLIS1, SLC25A47, FLNA, NAGS, DAB2IP, FAHD1, GSDMD, RAB40C, SQOR, RASGRF1, FAM20C, DENND1C, MT1X, GATM, SLC25A48, TMEM115, GSE1, GSTP1, NEURL4, NOG, IQSEC1, SLC51A, CXXC5, SMIM24, MME, SOX12, RNF150, TMEM161A, AKR1C3, ZNF366, EML1, CES2, PAQR7, IL6R, RETREG1, SPIDR, CACNA1G, NSUN7, AKR7A3, SAXO4, GTF2IRD1, PDXK, SYTL3, PACC1, FAM167A, SLC22A13, CAMTA1, ACSF2, FLYWCH2, LOXL1, MTFMT, COG8, URGCP-MRPS24, ARHGAP24, GPR153, GPC6, SEMA3D, ACO1, PDK1, DONSON, NR4A2, FOXC1, SH2D6, SLC23A3, CYP4F3, PLA2G6, TRIM36, TRIOBP, SEC61B, NEK6, EIF1, LRP2, DHX57, CSF1, OGDH, SCYL1, UGT1A7, SLC1A4, GSTA2, UBAP1L, CLMN, ATXN7L1, PPP3CA, MYRIP, SULT1C2, AMN, SELENOO, TIGD3, PNKD, WLS, LDB1, KANK1, CHRNA4, TAGLN2, ARHGDIA, SLC45A3, FAM135B, ADAMTS9, SOX13, FLRT3, B4GALT5, KSR1, HMOX1, RIDA, CXCR5, BMP4, ZNF83, NELFB, MYO7A, BCR, CCDC12, CFAP97, EPHX1, SOWAHB, TMEM171, NSMF, HSF1, ACE, PLLP, RAB11FIP4, CD34, SLC22A2, IHH, SLC17A9, BBC3, MOGAT1, NHS, TPCN1, BHMT, EHMT1, TMEM72, SLC1A5, HSPG2, CFDP1, PPP6R2, INSC, ATP2B4, CTDP1, ARHGEF10, UCK2, FAH, LTBP3, ARSA, MSI2, MARCKS, CTTN, PCTP, SKI, CYP4A11, IRX5, SCARB2, EFNA5, SCNN1A, PRKCE, CERS2, SHANK3, GNAI2, PDPR, IP6K3, HSPB7, BCAR1, RASSF10, KIAA0232, YBX2, PIK3C2B, IGFBP4, SAT2, MGST1, MAST4, FBP1, FREM2, MAP1A, ACOX2, CNTN4, ZNF689, SLC44A4, CNOT12, RERE, NAV1, PHC2, SNX30, SLC25A10, EGFLAM, SHANK2, DDO, ENTPD5, ANKRD11, SLC5A1, HSPA2, NRXN2, PBX3, TRPV4, ABRACL, BTG2, NECAB2, KCNJ1, NUDT2, SLC47A1, ST3GAL1, TBC1D16, SLC39A5, SEPTIN9, AFDN, RIPOR1, ABAT, DUS3L, PLEKHF2, FARP1, RARG, ZNF511-PRAP1, FOXP4, MT1G, PEPD, DBH, TRIM29, VSNL1, EVPL, LBP, SHH, SPATA18, CD81, SH2D3A, HM13, ANXA6, GHRHR, CDKL2, INAFM1, LMBRD1, PGAP6, ABTB3, AKAP19, TENM2, TMEM82, CIITA, PPARA, RGL1, ALDOA, FBLN5, RNASE4, LMNA, NUDT4, GALM, MECOM, MIOX, CCDC85C, SCTR, MST1, SLC44A3, FAM131C, PHYHIP, SOX9, DDX56, SLC9A3, GLI3, ABCA1, ZNF750, NDUFA11, ALDH3A1, PHYKPL, CCN6, HPD, TNFRSF12A, NID1, DHX58, GALNT2, GGA1, RTKN2, RNF24, ZMYND8, FXYD6-FXYD2, MAD1L1, NIBAN2, GGH, S100A2, WARS1, TRIM31, WWOX, RNF126, EVPLL, FHOD3, PRR15, BMP1, NAT9, DIAPH1, PLEKHO2, TLL1, ANKRD18A, C19orf12, TMTC2, FTH1, GCLC, IFIT3, TMEM176A, SLC7A8, TPCN2, ADAMTS15, YIF1B, PLXNA2, IDH2, MYO1C, CMBL, TYMS, SLC9A5, ARSD, ACOT6, DNAJC22, PDE7A, CDK6, UPB1, LPAR5, ZNF467, ANO1, KLF15, SNAP29, TXNDC8, EYA2, SH3D19, TNIP2, CSNK1D, ARNT2, CACNA1H, GCNT4, GNG12, GTF2F1, ERBB3, PLCH2, DAB2, DZIP1, ARHGAP8, HEXIM2, THNSL2, FTCD, TRPS1, NR4A3, HNF4A, GATAD2A, DPF3, MAGI2, FZD5, SPC24, MROH6, SEMA6C, ENPP6, WDR81, COL18A1, CELSR1, BAIAP2, TCEA3, INTS13, TRAP1, FRMD4A, PLD6, FHIT, EMILIN1, SLC39A14, LRATD2, ECE1, PDLIM4, ZMIZ1, KIAA1549, DNMT3B, MUTYH, FYN, ETNPPL, LNX1, JUN, PROM2, OCLN, SUN2, MTHFD1L, FYB2, MLXIPL, KLHL25, SMAD7, CACNA1D, CTBP2, CMIP, TEAD4, GLI4, DNAJB5, IDNK, MYH9, ZNF274, SMTN, SPATA13, AHCY, ASS1, IFT81, ABCA2, TRAM2, COL27A1, SNX29, PTPN3, MYCN, PLAAT3, FBXL19, MRPS2, RTN4, HMGB1, RNF10, CYP8B1, DDR1, PEX11G, STBD1, KCNK17, SAMM50, SRC, HPCAL1, SDHC, IRS2, TTC38, AK3, LIMCH1, CA12, CYP27B1, ITPR1, SHTN1, PIK3AP1, CMTM8, SLC16A13, KCNQ1, NNT, CTSD, DEPDC7, SPTLC3, MACROD2, ADGRG1, CYFIP2, LAPTM4B, DRC4, TOMM40L, ATG2A, HS1BP3, FLVCR2, CRIM1, S100A6, LDLR, PHYHIPL, TNFRSF1A, PLEKHA6, MTSS2, GNG7, CLPTM1L, CDH23, CEP85, RAPSN, OSGIN1, TMEM106A, AGAP1, ACLY, MCRIP2, PITPNC1, SEC14L1, DPYSL2, ABHD14A-ACY1, CLYBL, YJU2, RAC3, PRKAG2, BCAT2, SLC51B, AHCYL1, CLDN10, PPP1R16B, PCSK5, CDH2, GRINA, SLC4A4, PFKFB3, HOXA3, WDR1, CD37, CLDN24, NUCB1, KHK, CUX1, IL7, TRIB2, EEF1AKMT3, HOXD8, CRYM, ITPKB, ACADL, ESRRG, DNAJC18, EIF6, MYBBP1A, SH3TC1, ACOT11, SNX22, AKAP13, UBE2H, SLC16A7, POR, NEDD4L, ITGB6, TMEM263, REXO1, SYNGAP1, GNAS, SOD3, POU2AF3, RAB34, PSD4, ZEB2, PLEKHG6, SUSD2, CASZ1, CRIP3, CAMK2G, SLC22A12, GRID1, ZBTB25, TLE1, FUT3, SERPINE2, PDE10A, DDB1, ARHGAP27, WBP1L, GPD1, SPNS3, TNS3, HAO2, IGFBP7, PHKA2, RABL6, AQP11, ALDH3B1, SGK1, LMTK3, RAI1, STXBP6, NOL3, RECQL4, POLR1A, CLCNKB, IQGAP2, P2RY6, RAB11FIP3, TENT5B, LRP5, SLC19A1, ACTG1, CCNE1, ELOVL6, CLTCL1, ARL3, GGACT, ASPG, AKAP1, TFCP2L1, KBTBD11, NIT2, COQ8A, GPT, RPEL1, RAI14, ACTN4, NDUFS7, AHDC1, ZNF521, B4GALT1, POLR3H, PCK2, IQSEC3, SLC34A1, FRMD1, TAF8, TMEM86A, FAAH, SLC16A5, RAB11B, CTNS, NHSL3, ADAP1, LAMA5, ARHGEF16, BCL3, CD9, METTL1, SRPK1, ODF1, CLN8, DDC, FOSL2, ZC3H12A, SLC47A2, MYOM3, TXNIP, LMX1B, ZZEF1, NOTCH1, MAF, TUBGCP3, RDH5, ATN1, MRTFA, GTF3A, JAGN1, SSTR1, LRRC75B, SLC8B1, MT1F, PXN, IL17RB, RHPN2, FOS, NHEJ1, TMEM63A, PLXNB2, CRYAB, PROZ, CARS1, SLC39A8, REEP3, GPRC5C, SLC26A6, GLYAT, GPER1, NIT1, NR4A1, CROCC, EFNA1, KREMEN1, POLR2C, EPHA4, ITGAL, MEGF9, FBXO21, ULK1, POLR2E, DHRSX, NLGN1, SEL1L3, HDHD3, SLC28A1, OSM, FMN1, GAMT, SLCO4A1, AKT2, GLUL, GPRIN2, SAMD5, SH3GLB2, MIDEAS, MDK, CDK5R1, SARDH, NDRG1, ARHGAP10, CCNL1, CDC14B, FOXQ1, NUAK2, RAB39A, CLIC4, NDST1, MAST3, DDX10, ACSS1, TK1, ADCY5, PPFIA3, CYBA, ESRP1, CAPN15, GFER, PAQR5, FRMD4B, MRGPRF, ABLIM3, TOP6BL, CD99, KLF13, MGAT4A, SNTB1, ATP1A1, EPHB4, TET3, PALM, PLEKHG3, PDP2, SEZ6, TRIL, PDE4D, RASSF4, MARK4, SACK1D, SALL1, DGCR8, DNAJC11, GCHFR, MAB21L4, PXDC1, MAN1C1
